Gene lists read by software from the paper's tables and supplementary files (Rummagene). Names were converted to human gene symbols, whatever the organism studied; row order is not kept.

Genes (7): SOCS3, IL10, STAT1, TNF, TGFB1, STAT3, SOCS1
Column: jcm-13-00733.nxml-Table_2-Gene_Expression_RU

Paper: PMC10856330
